Paper: PMC6275272
Gene lists read by software from the paper's tables and supplementary files (Rummagene). Names were converted to human gene symbols, whatever the organism studied; row order is not kept.

Column: FEB4-8-1977-s006.docx-0-Supplementary_Table_S1_Downregulated_genes_under_MYC_knockdown_in_AMU-ML2_cells_1
Caption: of 214 genes by > 2.0‐fold compared with that in cells expressing GFPsh (Tables **S1 and S2**)  Table S1. Downregulated genes under MYC knockdown in AMU‐ML2 cells. Table S2. Upregulated genes under MYC knockdown in AMU‐ML2 cells  Click here for additional data file
Genes (151): NCOR1, GBP2, ACKR3, RRAGD, IFI27, SMCO2, DUSP4, NKG7, TNFRSF9, GAA, BRD3, ATF3, TNFAIP3, LILRB1, HLA-A, WIPI1, IRF4, ANKRD11, CCL22, DENND5A, HSPA6, HIP1, GNL3L, RIGI, CERS6, SEMA7A, ENO2, MAPK13, CD44, ATP1B1, CTH, CD151, IFI6, LAMP3, RNF213, NINJ1, RSAD2, ZDHHC14, LGALS9C, LACTB, LAMB3, STAT4, CR2, KCNN4, MYBPC2, PBX4, MARCKS, SLAMF1, CLIP2, NAMPT, SLC26A11, IFFO2, LTK, P2RX4, DUSP2, TMEM132A, RHEBL1, SCN7A, IL4I1, CXCL8, IFIH1, CSF1R, RSPH1, LY75, TIMP1, ABTB2, VDR, F11R, STX11, SLC75A1, IFITM1, ERICH2, ZBTB32, NCK2, CCR7, APOL6, ACP5, CCL4L2, IL2RA, CHST7, USP18, CYTH3, ANKZF1, HSPA1B, PREX1, SRGN, PLAAT4, CCL17, OASL, LITAF, BATF3, SPACA3, FCGR2A, BCL2, CFLAR, CD274, ENTPD1, ARID3A, IFIT3, CFAP418, MXI1, SELL, TOGARAM1, SLC18B1, TCAF2, SMAD7, FSCN1, DDX60, NOTCH2, TNFSF10, IER3, RAB13, CAPN14, LMNA, ARID5A, ZMIZ1, IL2RB, AGRN, PRDM1, MAN1A1, ENPP4, BLVRA, PSEN2, NECTIN2, ARID3B, NHLRC3, HSPB1, IFI44L, HEG1, CHAC1, B9D1, RASSF4, CD226, CCL3L3, CCL3, KLK1, MT-CO1, KIF13B, GBP4, DLGAP4, MMP7, IFIT1, EBI3, SQOR, CCND2, TNK1, SGPP2, LGALS1, OAS2, SLAMF7, TNFRSF8

Column: FEB4-8-1977-s006.docx-1-Supplementary_Table_S2_Upregulated_genes_under_MYC_knockdown_in_AMU-ML2_cells_1
Genes (130): CHRNA10, SPAG16, VPS9D1, FCN3, EPB41L1, MAML1, GALR3, FOLR2, BRWD1, HMX1, AICDA, CHN2, TAF1B, TCF7, PLP1, MAP4, ANK1, DUSP15, HS2ST1, OR2T4, ATP2A1, KCNH5, NAALADL2, OGFR, CADPS, OR7C2, ST14, GPSM1, SLC14A2, RAVER1, UNCX, TSACC, TTC33, KLF2, ZP1, LBX1, NKX2-5, SDR9C7, MYRFL, DEF8, DAAM1, PYCARD, SCIN, SYPL2, WDR37, GPR150, ABCB5, TSLIG2, PLAT, TENM4, SMIM14, ETHE1, NEIL1, S100A16, DCN, MON1B, ARHGEF37, MME, ONECUT2, PPL, LTB, PPDPF, PIP, FAM13B, RNF144B, GPC5, PEG3, RPL39L, MGRN1, TRIQK, BIN1, TUBB3, PLEKHM1, GPR146, DUX4, CCDC149, PIK3IP1, ASAH2, CLEC2A, HHIP, MAPK15, TPD52, ARHGAP33, NUGGC, EIF5, KBTBD8, HYAL1, CACNB4, CD24, CELSR1, LOXL2, KIFC1, PLAA, FOXB1, GPR18, LPP, CALY, KRTAP5-5, EHD3, GLI4, CD79B, DNM1, CKB, TMEM278, DIABLO, SPNS3, MYOD1, LTB4R2, POMGNT2, IGLL5, ATOSA, RASA4B, SLC5A11, POR, UTS2R, MTUS2, AFF3, ANKRD20A1, TNFSF18, SLC6A16, HHEX, OR13A1, AGT, ANO7, WDR97, FOXB2, CAPS, FHOD3, MYBL1, E2F5
